Gene lists read by software from the paper's tables and supplementary files (Rummagene). Names were converted to human gene symbols, whatever the organism studied; row order is not kept.

Genes (150): ANXA1, APBA2, ARHGAP15, ARL4A, ATM, BTG2, CCND3, CCR7, CD48, CD55, CD69, CSKMT, DUSP1, EEF1A1, EEF1B2, EEF2, EGR1, EIF3E, FAU, FKBP11, FOS, FOSB, FOXP1, FTH1, FXYD5, GADD45B, GIMAP1, GIMAP7, GPR183, IER2, IL7R, JUNB, KLF2, KLF9, KLRB1, LTB, LYAR, MGAT4A, MT-CO3, MT-CYB, MT-ND1, MT-ND2, MT-ND3, MT-ND4, NACA, NCF1, NOP53, NOSIP, PABPC1, PFDN5, PIK3IP1, PLAC8, RACK1, RIPOR2, RPL10, RPL10A, RPL11, RPL12, RPL13, RPL13A, RPL14, RPL15, RPL17, RPL18, RPL18A, RPL19, RPL21, RPL22, RPL23, RPL23A, RPL24, RPL26, RPL27, RPL27A, RPL28, RPL29, RPL3, RPL30, RPL31, RPL32, RPL34, RPL35, RPL35A, RPL36, RPL36A, RPL37, RPL37A, RPL38, RPL39, RPL4, RPL41, RPL5, RPL6, RPL7, RPL7A, RPL8, RPL9, RPLP0, RPLP1, RPLP2, RPS10, RPS11, RPS12, RPS13, RPS14, RPS15, RPS15A, RPS16, RPS17, RPS18, RPS19, RPS2, RPS20, RPS21, RPS23, RPS24, RPS25, RPS27, RPS27A, RPS28, RPS29, RPS3, RPS3A, RPS4X, RPS4Y1, RPS5, RPS6, RPS7, RPS8, RPS9, RPSA, S100A10, SATB1, SELL, SERINC5, SMDT1, SOCS3, SORL1, SVIP, TC2N, TCF7, TMEM123, TNF, TOB1, TOMM7, TPT1, TXK, TXNIP, UBA52, ZFP36L2
Column: jci-133-169653-s102.xlsx-Table_S7-Unnamed_12
Caption: Supplemental tables 1-8

Genes (166): AHSA1, ANKRD28, ANXA1, ANXA2, ARL4A, ATF3, ATP1B3, BCAS2, BTG1, BTG2, CACYBP, CALM1, CAPG, CCNH, CCT2, CCT4, CD44, CD55, CD69, CDC14A, CDC42EP3, CEBPB, CEBPZ, CHORDC1, CITED2, CREM, CSRNP1, CXCR4, DDIT4, DEDD2, DNAJA1, DNAJA4, DNAJB1, DNAJB4, DNAJB6, DOK2, DSTN, DUSP1, EGR1, EIF5, EML4, ERN1, EVI2B, EZR, FAM107B, FAM177A1, FBXO34, FKBP11, FKBP4, FOS, FOSB, FTH1, FTL, GABARAPL1, GADD45B, GLIPR1, GLUL, GPR171, GPR183, H3-3B, HECA, HSP90AA1, HSP90AB1, HSPA1A, HSPA1B, HSPA5, HSPA6, HSPA8, HSPB1, HSPD1, HSPE1, HSPH1, ID2, IER2, IER5, IER5L, IFRD1, IL7R, ISCA1, JMJD1C, JUN, JUNB, JUND, KDM6B, KLF2, KLF6, LDLRAD4, LMNA, LRRFIP1, LYAR, MAFF, MCL1, MGAT4A, MORF4L2, MRPL18, MYADM, NABP1, NEU1, NFKB1, NFKBIA, NR4A1, PARP8, PBX4, PDE4B, PERP, PGK1, PITPNC1, PLK3, PLP2, PNRC1, PPP1R15A, PTGES3, REL, RGCC, RGS2, RHOB, RORA, RPL13A, RPL23A, RPL27A, RPL31, RPLP2, RPS16, RPS20, S100A10, S100A11, SELENOK, SERP1, SERTAD1, SKI, SLC2A3, SLC7A5, SOD1, SRSF2, SRSF7, STIP1, STOM, TAGLN2, TCF7, TCP1, TGFB1, TLE4, TNF, TOB1, TPT1, TSPYL2, TUBA1A, TUBA1C, TUBA4A, TUBB4B, TXNIP, UBB, UBC, UBE2A, UBE2D3, UBE2S, UPP1, VIM, XBP1, XCL1, XCL2, YPEL5, ZC3HAV1, ZFAND2A, ZFP36, ZFP36L2
Column: jci-133-169653-s102.xlsx-Table_S7-Unnamed_14
Caption: Supplemental tables 1-8

Genes (177): ALOX5AP, ANXA1, APBA2, APRT, AREG, ARF6, ARL4A, ARL4C, ATP5MK, ATP6V1G1, BTG1, CAPG, CCL4, CCL5, CD226, CD3E, CD3G, CD48, CD52, CD55, CD63, CD69, CD8A, CD8B, CD99, CHCHD10, CITED2, CKLF, CLIC3, COMMD6, CTSA, CTSW, CXCR4, CXCR6, DDIT4, DHRS7, DSTN, EEF1A1, EEF1B2, EMB, FAU, FKBP11, FOSB, FOSL2, FTH1, FTL, GADD45B, GLUL, GPR65, GTF3A, GZMM, HCST, HOPX, ID2, IER5L, IL7R, ITGA1, ITM2B, ITM2C, JAML, JUNB, KLRB1, KLRC1, KLRD1, LDLRAD4, LEPROTL1, LGALS1, LGALS3, LYAR, MATK, MGAT4A, MICOS10, MYADM, MYBL1, MYL12A, NCF1, NDUFS5, NR4A1, OST4, OXNAD1, PABPC1, PARP8, PAXX, PDCD4, PFKFB3, PGK1, PLP2, POLR2L, PPDPF, PTGER4, RPL10, RPL10A, RPL11, RPL13, RPL13A, RPL14, RPL17, RPL18A, RPL19, RPL21, RPL22, RPL23A, RPL26, RPL27, RPL27A, RPL3, RPL30, RPL31, RPL32, RPL34, RPL35, RPL35A, RPL36A, RPL37, RPL37A, RPL38, RPL39, RPL41, RPL5, RPL7, RPL7A, RPL9, RPLP1, RPLP2, RPS10, RPS12, RPS13, RPS14, RPS15, RPS15A, RPS16, RPS17, RPS18, RPS19, RPS2, RPS20, RPS21, RPS23, RPS24, RPS25, RPS27, RPS27A, RPS28, RPS29, RPS3, RPS3A, RPS4X, RPS4Y1, RPS5, RPS6, RPS7, RUNX3, S100A10, S100A4, S100A6, SH3BGRL3, SOCS1, SPRY1, SVIP, TC2N, TMA7, TMEM14C, TMSB4X, TNF, TOB1, TOMM7, TPT1, TXNIP, UBA52, UQCR11, UQCRB, VIM, XCL1, XCL2, ZFP36, ZFP36L2, ZNF683
Column: jci-133-169653-s102.xlsx-Table_S7-Unnamed_16
Caption: Supplemental tables 1-8

Genes (143): ACTG1, AKNA, ANXA1, ANXA5, AOAH, APOBEC3G, ARHGDIB, ARPC3, ATP5F1E, ATP5MC2, ATP5MG, BIN2, BTF3, C12orf75, CALM1, CCL4, CCL4L2, CCL5, CD3D, CD3G, CD52, CD74, CD81, CD8A, CD8B, CD99, CEMIP2, CFL1, CLDND1, CLEC2B, CLIC1, CMC1, CNN2, CORO1A, COTL1, COX6B1, CRIP1, CST7, CTSW, CYBA, DTHD1, DUSP2, EEIG1, EIF3F, EIF3G, EIF3K, EOMES, ERP29, F2R, FAU, FLNA, GABARAPL2, GGA2, GIMAP1, GIMAP4, GIMAP7, GMFG, GPSM3, GUK1, GYG1, GYPC, GZMA, GZMH, GZMK, GZMM, HCST, HIGD2A, HLA-DPA1, HLA-DPB1, HLA-DQB1, HLA-DRA, HLA-DRB1, HLA-DRB5, IDH2, ISG20, ITGB2, ITM2C, JMJD6, KLRG1, LCK, LCP1, LDHA, LEPROTL1, LIMD2, LITAF, LYAR, MAP2K2, MATK, MBP, MCUB, MRPL54, MXD4, MYL12B, NAA50, NDUFB10, NFATC2, NKG7, PFN1, PIK3R1, PIP4K2A, PITPNC1, PLAAT4, PPP1R14B, PPP2R5C, PRKCB, PSMA7, PSMB9, PSME1, PTP4A2, PYHIN1, REEP5, RPL10, RPL13A, RPL23A, RPL27A, RPL28, RPL36AL, RPL7A, RPS15, RPS15A, RPS25, RPS7, S100A6, SAMD3, SELPLG, SEPTIN7, SH2D1A, SH3BGRL3, SIPA1, STK17A, SUB1, SYNE1, TBC1D10C, TC2N, TGFB1, TMA7, TMSB4X, TRAT1, TUBA4A, UBXN1, WIPF1, YBX3, ZEB2
Column: jci-133-169653-s102.xlsx-Table_S7-Unnamed_18
Caption: Supplemental tables 1-8

Genes (148): ABHD17A, ADGRG1, ADRB2, AKNA, ANXA1, APMAP, ARL4C, BIN2, C12orf75, C16orf54, C1orf21, C1orf56, CALM1, CCL4, CCL5, CCND3, CD247, CD300A, CD47, CD52, CD99, CDC42SE1, CEP78, CLIC3, CMC1, CRBN, CST7, CTSW, CX3CR1, CYBA, DIP2A, DSTN, EFHD2, EMP3, FCGR3A, FCRL6, FGFBP2, FLNA, FTL, GADD45B, GNLY, GPR65, GZMB, GZMH, GZMM, HCST, HLA-E, HOPX, IER2, IFITM2, ITGAL, ITGB1, ITGB2, KLF13, KLF2, KLF3, KLRB1, KLRD1, KLRF1, KLRG1, LITAF, LYAR, MAPK1, MATK, MBP, MT-ND3, MT-ND4L, MYBL1, MYL12A, MYO1F, MYO1G, NACA, NKG7, PAXX, PFN1, PIP4K2A, PLAC8, PLEK, PPIA, PPP2R5C, PRF1, PRMT2, PRSS23, PTGDR, PTPN4, PTPRE, PYHIN1, RAP1B, RASA3, RASGRP2, RASSF1, RIPOR2, RPL10, RPL14, RPL21, RPL23A, RPL26, RPL3, RPL30, RPL34, RPL35, RPL37A, RPL38, RPL39, RPL6, RPL7, RPL7A, RPS12, RPS14, RPS21, RPS23, RPS27, RPS27A, RPS29, RPS3, RPS3A, S100A10, S100A4, S100A6, S1PR5, SAMD3, SH3BGRL3, SH3BP5, SORL1, SPON2, SRPK2, SSBP4, STK38, SUN2, SYNE1, SYTL1, TBX21, TES, TFDP2, TGFB1, TGFBR3, TLE4, TLE5, TMA7, TNF, TPST2, TTC38, TXNIP, TYROBP, UPP1, XBP1, ZEB2, ZNF276
Column: jci-133-169653-s102.xlsx-Table_S7-Unnamed_20
Caption: Supplemental tables 1-8

Genes (308): ADAR, ADGRE5, AGFG1, AHI1, AHSA1, AKAP5, AP3S1, APOBEC3C, APOBEC3G, APOL6, ARAP2, ARID4B, ASXL2, ATF3, ATP1B3, ATP2A2, ATXN1, B3GNT2, BHLHE40, BICDL1, BST2, BTG3, BTN3A2, CACYBP, CARD16, CARS1, CBLB, CCDC141, CCDC6, CCL3, CCL3L1, CCL4, CCL4L2, CCL5, CCND2, CCSER2, CCT2, CCT3, CCT4, CCT6A, CD2, CD27, CD2BP2, CD38, CD3D, CD3G, CD63, CD7, CD74, CD81, CD82, CD84, CD8A, CD8B, CEMIP2, CFLAR, CHORDC1, CHST12, CLEC2B, CLEC2D, CMC1, CNOT6L, COPA, COTL1, COX5A, CRTAM, CSNK1G3, CST7, CTLA4, CTSD, CTSW, CXCL13, CYCS, CYLD, DEDD2, DGKH, DGKZ, DNAJA1, DNAJA4, DNAJB1, DNAJB6, DOK2, DRAP1, DTHD1, DUSP2, DUSP4, DYNLL1, EIF2AK2, ELF1, ENTPD1, EPSTI1, ETNK1, EVL, EXOSC9, EZR, FABP5, FAM3C, FAS, FKBP4, FUT8, FXR1, GABARAPL1, GALM, GALNT1, GAPDH, GBP1, GBP4, GBP5, GGA2, GNG2, GOLGA4, GOLGB1, GPBP1, GPR174, GZMA, GZMB, GZMH, GZMK, H1-10, HAVCR2, HCST, HERC5, HIPK1, HLA-A, HLA-DMA, HLA-DPA1, HLA-DPB1, HLA-DQA1, HLA-DQB1, HLA-DRA, HLA-DRB1, HLA-DRB5, HNRNPLL, HSP90AA1, HSP90AB1, HSPA1A, HSPA1B, HSPA4, HSPA6, HSPA8, HSPB1, HSPD1, HSPE1, HSPH1, ID2, IDH2, IER5L, IFI16, IFI27L2, IFI35, IFI44, IFI44L, IFI6, IFITM1, IFITM2, IFNG, IKZF3, INPP4B, IQGAP1, IRAG2, IRF2, IRF7, ISG15, ISG20, ITGA1, ITGA4, ITM2A, JUND, KLRC4, LAG3, LAP3, LBH, LY6E, LYST, MAP4, MAPRE2, MBD2, MCL1, METRNL, MSI2, MSN, MX1, N4BP1, NAB1, NAP1L4, NCOR2, NFIL3, NFKB1, NIN, NKG7, NOP58, NR3C1, NR4A2, NT5C3A, NUB1, NUDC, OASL, OPTN, OTULIN, PAG1, PAPOLA, PARK7, PARP14, PARVG, PDCD1, PDE3B, PHLDA1, PLAAT3, PLAAT4, PLSCR1, PMAIP1, PPP1R2, PRF1, PRKCH, PSMB8, PSMB9, PSME2, PSTPIP1, PTGES3, PTMS, PTPN22, PTPN6, RAB27A, RABAC1, RALA, RANBP2, RASGRP1, RBCK1, RBPJ, RESF1, RGCC, RGS1, RGS2, RHOB, RNF115, RNF19A, RNF213, RUNX3, SAMD9, SAMD9L, SAMSN1, SH2D1A, SH2D2A, SH3KBP1, SIRPG, SIT1, SLA, SLA2, SLC4A7, SLC5A3, SLC7A5, SLF1, SMARCA5, SNAP47, SOD1, SP100, SP110, SP140, SPATS2L, SPN, SPTAN1, SQSTM1, SRP14, SRSF7, ST13, STAT1, STAT3, STAT5A, STIP1, SUB1, SYTL3, TANK, TAP1, TCP1, TDG, TERF2IP, THEMIS, TIGIT, TNFRSF9, TNFSF10, TNFSF9, TOX, TP53INP1, TRAF5, TRAT1, TRIM22, TRPS1, TSHZ2, TSPYL2, TTN, TUBA4A, UBB, UBC, UBE2A, UBE2L6, VAMP5, VAV3, VCAM1, WNK1, XAF1, XCL2, XRN1, YPEL5, ZBTB38, ZCCHC2, ZEB2, ZFAND2A, ZNF331
Column: jci-133-169653-s102.xlsx-Table_S7-Unnamed_22
Caption: Supplemental tables 1-8

Genes (163): A1BG, ABCB1, AGTRAP, ANTKMT, AOAH, APBA2, AREG, ARF6, ARHGAP9, AUTS2, BAZ2B, BCAS4, BTG1, BTG2, CAPG, CCDC69, CCL5, CD52, CD63, CD69, CD7, CD9, CD96, CD99, CEBPB, CHCHD10, CHD9, COMMD8, CPNE7, CTSA, CTSD, CTSW, DDIT4, DGKD, DHRS7, DSTN, DUSP1, ECI2, EEF1B2, EMB, FAU, FCRL6, FOS, FOSB, FOSL2, FTL, GABARAPL1, GADD45B, GLIPR2, GLUL, GNLY, GNPTAB, GPR65, GSTP1, HCST, HOPX, ID2, IER2, IER5L, IFITM2, IKZF2, IL2RB, ITGA1, ITM2C, JUNB, KLRC1, KLRC2, KLRC4, KLRD1, KRT81, KRT86, LAT2, LDLRAD4, LGALS3, LMO4, MAFF, MAPK1, MATK, MBP, MDFIC, MT-ND2, MT-ND3, MT-ND4, MT-ND4L, MT-ND5, MXRA7, NCF1, NCR3, NHERF1, NR4A1, NR4A2, NUCB2, OXNAD1, PABPC1, PARP8, PCMTD1, PDCD4, PIK3R1, PRKACB, PRMT9, PTGDR, PTPN4, RASSF1, REL, RNF125, RPL10, RPL13, RPL19, RPL21, RPL23A, RPL26, RPL27, RPL29, RPL30, RPL34, RPL35, RPL35A, RPL37, RPL37A, RPL38, RPL41, RPL7A, RPLP2, RPS10, RPS12, RPS14, RPS15A, RPS18, RPS21, RPS23, RPS24, RPS27, RPS27A, RPS28, RPS29, RPS3, RPS3A, RPS7, SAMD3, SCML4, SEPTIN11, SERPINB6, SLC39A10, SOCS1, SPRY1, SPRY2, SRGAP3, ST3GAL1, STK17A, TOMM7, TPT1, TSEN54, TSPO, TUBA4A, TXK, TXNIP, TYROBP, UBA52, XCL1, XCL2, ZFP36, ZFP36L2, ZNF683
Column: jci-133-169653-s102.xlsx-Table_S7-Unnamed_24
Caption: Supplemental tables 1-8

Genes (206): ABHD17A, ADGRE5, ADGRG1, ALOX5AP, AOAH, APMAP, AREG, ARF6, ARHGAP9, ARL4C, ARPC5L, ATM, AUTS2, BHLHE40, BIN2, BTG2, C1orf21, C1orf56, CAST, CCL3, CCL4, CCL5, CCND3, CD247, CD53, CD55, CD63, CD69, CD7, CD81, CDC42SE1, CEBPB, CEBPD, CHD9, CHMP1B, CHST12, CLEC2B, CLIC3, CMC1, CSRNP1, CST7, CTSD, CTSW, CYBA, CYRIB, DBI, DDIT3, DDIT4, DHRS7, DIP2A, DSTN, DUSP1, DUSP2, EFHD2, EGR1, EIF3G, FCER1G, FCGR3A, FGFBP2, FLNA, FOS, FOSB, FOSL2, FOXN3, GADD45B, GFOD1, GLIPR2, GLUL, GNLY, GNPTAB, GPATCH8, GPR65, GSTP1, GZMA, GZMB, GZMH, GZMM, H3-3A, HCST, HMGN3, HNRNPA0, HOPX, ID2, IER2, IER5, IFITM2, IFNGR1, IFRD1, IL2RB, INPP5D, INTS6, IRF1, ITGB2, ITM2C, JAK1, JUND, KDM6B, KLF2, KLRB1, KLRC1, KLRD1, KLRF1, KRT81, KRT86, LAMP1, LAT2, LITAF, LMO4, LSP1, MAFF, MAP3K8, MAPK1, MATK, MBP, MCTP2, METRNL, MIDN, MT2A, MYL12A, MYO1F, NCR3, NDUFB2, NEU1, NFE2L2, NFKBIA, NHERF1, NKG7, NPC2, NR4A1, NR4A2, OSTF1, P4HB, PAXX, PDIA3, PFN1, PIK3R1, PIM1, PIP4K2A, PLAC8, PLEK, PNRC1, POLR2L, PPP1R15A, PRDX5, PRF1, PRKX, PRMT2, PTGDR, PTPN12, PTPN4, PTPRE, PYHIN1, RAP1B, RASA2, RASSF1, REL, RHOB, RHOC, RIPOR2, RNF125, RPL21, RPL31, RPL7, RRBP1, SAMD3, SELPLG, SEPTIN7, SERF2, SERTAD1, SH3BP5, SIPA1, SLC16A3, SOCS1, SORL1, SPON2, SRGN, SSH2, STAT4, SUN2, SYNE1, SYTL1, TAGAP, TAMALIN, TBX21, TES, TGFB1, TLE4, TLE5, TMIGD2, TNFRSF18, TPST2, TXK, TXNIP, TYROBP, UBB, UPP1, VAMP2, VAV3, VPS37B, XBP1, XCL1, XCL2, YPEL3, ZBTB16, ZEB2, ZFP36
Column: jci-133-169653-s102.xlsx-Table_S7-Unnamed_26
Caption: Supplemental tables 1-8

Genes (982): ABI3, ABRACL, ACAA2, ACADM, ACAT2, ACOT7, ACP1, ACTB, ACTG1, ACTL6A, ACTR3, ACYP1, ADH5, ADRM1, AIP, AKR1B1, AKR7A2, ALYREF, ANAPC11, ANAPC15, ANLN, ANP32A, ANP32B, ANP32E, ANXA2, ANXA5, ANXA6, AP2S1, APOBEC3C, APOBEC3G, APOBEC3H, ARF5, ARHGAP11A, ARHGAP11B, ARHGDIA, ARHGDIB, ARL2, ARL3, ARL6IP1, ARL6IP4, ARL6IP6, ARPC1B, ARPC2, ARPC3, ARPC4, ARPC5, ARPC5L, ASF1B, ASPM, ATAD2, ATAD5, ATG3, ATOX1, ATP5F1A, ATP5F1B, ATP5F1C, ATP5F1D, ATP5F1E, ATP5IF1, ATP5MC1, ATP5MC2, ATP5MC3, ATP5ME, ATP5MF, ATP5MG, ATP5MJ, ATP5MK, ATP5PB, ATP5PD, ATP5PF, ATP5PO, ATP6V0B, AURKA, AURKAIP1, AURKB, BANF1, BARD1, BAX, BAZ1B, BCL2L12, BIRC5, BLOC1S1, BLVRA, BOLA3, BRCA1, BRCA2, BRK1, BSG, BST2, BUB1, BUB1B, BUB3, BUD31, C12orf75, C1D, C1QBP, C1orf35, C21orf58, CACYBP, CALM2, CALM3, CALR, CAMTA1, CAP1, CAPZB, CARHSP1, CASP8AP2, CBX1, CBX3, CBX5, CCDC167, CCDC18, CCDC28B, CCDC34, CCDC85B, CCL3, CCNA2, CCNB1, CCNB2, CCT2, CCT3, CCT5, CCT6A, CCT7, CCT8, CD38, CD63, CD74, CD99, CDC123, CDC20, CDC25B, CDCA2, CDCA3, CDCA4, CDCA5, CDCA7, CDCA8, CDK1, CDK2, CDK2AP2, CDK4, CDK5RAP2, CDKN2A, CDKN2C, CDKN2D, CDKN3, CDT1, CENPA, CENPE, CENPF, CENPH, CENPK, CENPL, CENPM, CENPN, CENPU, CENPW, CENPX, CEP152, CEP295, CEP55, CEP57, CFL1, CHAF1A, CHCHD1, CHCHD2, CHEK1, CHMP2A, CIAO2A, CIAO2B, CIP2A, CISD1, CISD2, CKAP2, CKAP2L, CKAP5, CKLF, CKS1B, CKS2, CLIC1, CLSPN, CLTA, CMC2, CNN2, CNPY3, CNTRL, COA6, COMMD4, COMTD1, COPE, COPRS, COPS3, COPS9, COPZ1, CORO1A, COTL1, COX17, COX5A, COX5B, COX6A1, COX6B1, COX6C, COX7A2, COX7B, COX8A, COXFA4, CPAP, CRIP1, CSK, CSNK2B, CTCF, CTSW, CXCL13, CYB5B, CYC1, DAD1, DAZAP1, DBF4, DBI, DCPS, DCTN2, DCTN3, DCTPP1, DCUN1D5, DCXR, DDB2, DDOST, DDT, DDX11, DDX39A, DECR1, DEK, DHFR, DIAPH3, DKC1, DLGAP5, DNAJC15, DNAJC8, DNAJC9, DNMT1, DNPH1, DPM2, DPY30, DRAP1, DTL, DTYMK, DUT, DYNC2I2, DYNLL1, DYNLT2B, E2F1, EBNA1BP2, EBP, ECHS1, ECI1, ECT2, EEF1E1, EID1, EIF2S1, EIF2S2, EIF3I, EIF4A3, EIF4EBP1, EIF5A, ELAVL1, ELOB, ELOC, EMC9, EMP3, ENO1, ENSA, ERH, ESCO2, ETFB, EXOSC3, EXOSC8, EXOSC9, EZH2, FABP5, FAM111A, FAM111B, FANCA, FANCD2, FANCI, FBXO5, FDFT1, FDPS, FEN1, FH, FIBP, FKBP1A, FKBP2, FKBP3, FLNA, FOXM1, FRG1, GADD45GIP1, GAPDH, GBP1, GBP4, GDI2, GET3, GGCT, GGH, GINS2, GLIPR2, GLO1, GLRX3, GLRX5, GMFG, GMNN, GMPS, GNAI2, GNB2, GNG5, GPN3, GSTO1, GSTP1, GTF2A2, GTF2H5, GTF3C6, GTSE1, GUK1, GUSB, GYG1, GZMA, GZMB, H1-10, H1-2, H1-3, H1-4, H1-5, H2AC11, H2AC12, H2AC16, H2AC20, H2AX, H2AZ1, H2AZ2, H2BC9, H3-3A, H3C2, H3C8, H4C3, HACD3, HADH, HADHA, HAT1, HAUS1, HDAC1, HDGF, HELLS, HINT1, HINT2, HIRIP3, HJURP, HLA-DMA, HLA-DMB, HLA-DPA1, HLA-DPB1, HLA-DQA1, HLA-DQB1, HLA-DRA, HLA-DRB1, HLA-DRB5, HLTF, HMGA1, HMGB1, HMGB2, HMGB3, HMGN1, HMGN2, HMGN3, HMGXB4, HMMR, HNRNPA1, HNRNPA2B1, HNRNPA3, HNRNPAB, HNRNPC, HNRNPD, HNRNPF, HNRNPK, HNRNPM, HNRNPR, HP1BP3, HPF1, HPRT1, HSBP1, HSD17B10, HSP90B1, HSPA1B, HSPA6, IDH2, IER3IP1, IFI16, IFI27L1, IFI27L2, IFI35, IFI6, IFITM1, IFNG, IFT25, ILF2, ILF3, ILK, IMPDH2, ISG15, ITGB1BP1, ITGB3BP, ITM2A, JPT1, KGD4, KHDRBS1, KHSRP, KIF11, KIF14, KIF15, KIF20B, KIF22, KIF23, KIF2A, KIF2C, KIF4A, KIFC1, KMT5A, KNL1, KNTC1, KPNA2, KPNB1, KRAS, KRTCAP2, LAG3, LAGE3, LAMTOR2, LAP3, LBR, LCP1, LDHA, LDHB, LGALS1, LIG1, LMAN2, LMNB1, LMNB2, LRR1, LRRC59, LSM2, LSM3, LSM4, LSM5, LSM6, LSM7, LSP1, LY6E, MACROH2A1, MAD2L1, MAD2L2, MAGOH, MAGOHB, MANF, MAP2K2, MAPRE1, MASTL, MAZ, MCM10, MCM2, MCM3, MCM4, MCM5, MCM6, MCM7, MCRIP1, MCTS1, MCUR1, MDH1, MDH2, MEA1, MED30, MELK, METTL26, MGME1, MIF, MIS18A, MIS18BP1, MKI67, MMS22L, MND1, MPC1, MPC2, MPDU1, MPHOSPH9, MRPL11, MRPL12, MRPL13, MRPL14, MRPL16, MRPL17, MRPL18, MRPL22, MRPL23, MRPL27, MRPL28, MRPL36, MRPL37, MRPL41, MRPL47, MRPL51, MRPL52, MRPL54, MRPL55, MRPL57, MRPS11, MRPS12, MRPS15, MRPS16, MRPS18C, MRPS34, MRPS7, MSH2, MSH6, MT1E, MT2A, MTCH2, MTHFD1, MTHFD2, MX1, MXD3, MYBL2, MYL12A, MYL12B, MYL6, MYL6B, MZT1, MZT2A, MZT2B, NAA38, NABP2, NAP1L1, NASP, NCAPD2, NCAPD3, NCAPG, NCAPG2, NCAPH, NCAPH2, NDC80, NDUFA1, NDUFA11, NDUFA12, NDUFA13, NDUFA2, NDUFA3, NDUFA6, NDUFA9, NDUFAB1, NDUFAF3, NDUFB1, NDUFB10, NDUFB11, NDUFB2, NDUFB3, NDUFB4, NDUFB6, NDUFB7, NDUFB8, NDUFB9, NDUFC1, NDUFC2, NDUFS3, NDUFS6, NDUFS7, NDUFS8, NDUFV1, NDUFV2, NEDD8, NELFE, NENF, NHP2, NKG7, NME1, NMI, NONO, NOP10, NOP56, NPM1, NRM, NSD2, NTAN1, NUCB2, NUCKS1, NUCLEOLIN, NUDC, NUDCD2, NUDT1, NUDT21, NUDT5, NUF2, NUP107, NUP210, NUP37, NUSAP1, NUTF2, OAZ1, ORC6, OSTC, P4HB, PA2G4, PAFAH1B3, PAICS, PARK7, PARP1, PBK, PCBP1, PCLAF, PCMT1, PCNA, PCNT, PDAP1, PDCD5, PDIA6, PDS5B, PET100, PFDN2, PFN1, PGAM1, PGP, PHB1, PHB2, PHF19, PHF5A, PHPT1, PIN1, PIN4, PKM, PKMYT1, PLAAT3, PLEKHJ1, PLGRKT, PLP2, PLSCR1, PMF1, PMVK, PNKD, POLD2, POLD3, POLE3, POLE4, POLQ, POLR2E, POLR2G, POLR2H, POLR2I, POLR2J, POLR2K, POLR2L, POLR3K, POMP, POP4, POP7, PPA1, PPDPF, PPIA, PPIB, PPIF, PPIG, PPIH, PPM1G, PPP1CA, PPP1CC, PPP1R14B, PPP1R18, PPP1R7, PPP4C, PRC1, PRDX1, PRDX2, PRDX3, PRDX5, PRDX6, PRELID1, PRIM1, PRIM2, PRKDC, PRMT1, PRPSAP1, PSIP1, PSMA1, PSMA2, PSMA3, PSMA4, PSMA5, PSMA7, PSMB1, PSMB10, PSMB2, PSMB3, PSMB6, PSMB7, PSMB8, PSMB9, PSMC1, PSMC2, PSMC3, PSMC4, PSMC5, PSMD1, PSMD13, PSMD14, PSMD2, PSMD4, PSMD7, PSMD8, PSME1, PSME2, PSMG2, PTBP1, PTGES3, PTMA, PTMS, PTPN6, PTTG1, PUF60, PXMP2, PYCARD, RAB11A, RAB1B, RAB27A, RAB8A, RABL6, RAC1, RAC2, RACGAP1, RAD21, RAD23A, RAD51AP1, RAD51C, RALY, RAN, RANBP1, RBBP4, RBBP7, RBBP8, RBM17, RBM3, RBM42, RBM8A, RBX1, RECQL, RER1, RFC1, RFC2, RFC3, RFC4, RFC5, RFWD3, RHEB, RHOA, RNASEH2B, RNASEH2C, RNF167, RNPS1, ROMO1, RPA2, RPA3, RPL22L1, RPL26L1, RPL39L, RPLP0, RPS17, RPS27L, RPSA, RRM1, RRM2, RRP7A, RSRC1, RTN3, RTRAF, RUVBL1, RUVBL2, S100A4, S100A6, SAC3D1, SAE1, SAMD1, SASS6, SCCPDH, SDF2L1, SEC11A, SEC61B, SEC61G, SELENOH, SEM1, SEPTIN7, SERBP1, SERF2, SERPINB1, SET, SF3B2, SF3B5, SF3B6, SGO1, SGO2, SH2D1A, SH3BGRL3, SHCBP1, SHMT2, SIT1, SIVA1, SKA2, SLBP, SLC25A11, SLC25A3, SLC25A5, SLIRP, SLX9, SMARCB1, SMC1A, SMC2, SMC3, SMC4, SMS, SNF8, SNRNP25, SNRNP40, SNRPA, SNRPA1, SNRPB, SNRPB2, SNRPC, SNRPD1, SNRPD2, SNRPD3, SNRPE, SNRPF, SNRPG, SNU13, SPAG5, SPATS2L, SPC24, SPC25, SPCS2, SPCS3, SPDL1, SQLE, SRI, SRM, SRP14, SRP9, SRSF10, SRSF3, SRSF4, SRSF9, SSBP1, SSNA1, SSR3, SSRP1, STAT1, STIL, STMN1, STOML2, SUB1, SUCLG1, SUMO1, SUMO2, SUMO3, SUPT16H, SUZ12, TACC3, TAF15, TALDO1, TAP1, TBCA, TBCB, TCERG1, TCF19, TEDC1, TESC, TEX30, TFAM, TFDP1, THOC3, THOC7, THRAP3, TIMM10, TIMM13, TIMM8B, TIPRL, TK1, TKT, TLN1, TMA7, TMBIM6, TMEM106C, TMEM109, TMEM126A, TMEM14A, TMEM14B, TMEM160, TMEM18, TMEM258, TMPO, TMSB10, TMSB4X, TMUB1, TMX1, TOMM5, TOP2A, TOPBP1, TOR3A, TPGS2, TPI1, TPM3, TPM4, TPRKB, TPX2, TRAPPC1, TRAPPC2L, TRIM28, TRIR, TRMT112, TROAP, TTF2, TUBA1B, TUBA1C, TUBB, TUBB4B, TUFM, TWF2, TXN, TXN2, TXNDC17, TXNL4A, TYMS, UBA2, UBALD2, UBB, UBE2C, UBE2I, UBE2L3, UBE2L6, UBE2M, UBE2N, UBE2S, UBE2T, UBL5, UFD1, UHRF1, UQCC2, UQCR10, UQCRC1, UQCRFS1, UQCRH, UQCRQ, USP1, VAMP5, VBP1, VDAC1, VDAC3, VIM, VOPP1, VPS25, VPS29, VRK1, WDR1, WDR54, WDR76, WDR83OS, WEE1, XPO1, XRCC5, XRCC6, YBX1, YEATS4, YWHAE, YWHAH, YWHAQ, ZCRB1, ZDHHC12, ZNF706, ZWINT
Column: jci-133-169653-s102.xlsx-Table_S7-Unnamed_28
Caption: Supplemental tables 1-8

Genes (282): AAK1, ACIN1, ADAR, ADD1, ADD3, AHNAK, AKAP13, AKAP9, AKNA, AMD1, ANAPC5, ANKRD11, ANKRD12, ANKRD36C, ANKRD44, APOL6, ARAP2, ARGLU1, ARHGAP45, ARID1B, ARID4A, ARRDC3, ASH1L, ASXL1, ATF7IP, ATM, ATP1A1, ATP2B4, ATRX, BAZ1A, BAZ1B, BICDL1, BIRC3, BORCS5, BRD1, BRD2, BRD4, C6orf62, CAND1, CBLB, CCDC186, CCNH, CCNK, CCNL1, CD44, CD46, CD6, CELF2, CEMIP2, CHD2, CHD3, CHD4, CLK1, CNOT1, CNOT2, CNOT4, COPA, CREBRF, CUL3, CWC25, CWF19L2, DDX17, DDX27, DDX3X, DDX46, DDX5, DIAPH1, DNAJB14, DNM1L, DOCK10, DOCK8, DUSP4, DYNC1H1, EIF3A, EIF4G2, EIF5, EML4, EPC1, EPS15, ERICH1, ERN1, FLNA, FMNL1, FOSB, FOSL2, FUS, FYN, GABARAPL1, GGNBP2, GLCCI1, GLS, GNPTAB, GOLGA8A, GOLGA8B, GOLGB1, GPATCH8, GTF2I, HIF1A, HNRNPA2B1, HNRNPH1, HNRNPU, HNRNPUL1, HP1BP3, HSPH1, HUWE1, IKZF1, IL10RA, INPP4B, IQGAP2, IRF1, ITGA4, ITK, JAML, KANSL1, KAT6B, KDM5A, KTN1, LMNA, LNPEP, LPIN1, LUC7L3, LYST, MACF1, MAF, MALT1, MAP4, MAT2A, MBNL1, MBP, MDM4, MGAT4A, MIA3, MIDN, MIS18BP1, MPHOSPH8, MT-ATP6, MT-ATP8, MT-CO1, MT-CO2, MT-CO3, MT-CYB, MT-ND1, MT-ND2, MT-ND3, MT-ND4, MT-ND4L, MT-ND5, MT-ND6, MTF2, MXD4, MYADM, MYLIP, MYO1F, N4BP2L2, NAP1L4, NCOR1, NEMF, NFKB1, NKTR, NOP56, NOP58, NR3C1, NR4A2, NSD3, OGA, OGT, OTULIN, PABPC4, PABPN1, PAFAH1B1, PARP8, PBXIP1, PCM1, PCSK7, PDE3B, PDE7A, PHF20, PHF20L1, PHF3, PLCG2, PLEKHA2, PLK3, PNISR, POLR2A, POLR2B, PPP2R5C, PPP4R3A, PRKCH, PRPF8, PRRC2C, PTPN22, PTPN7, PTPRC, PUM1, RAB21, RABGAP1L, RALGAPA1, RASGRP1, RB1CC1, RBBP6, RBL2, RBM25, RBM39, RBM5, RICTOR, RIOK3, RNF115, RNF125, RNF166, RNF19A, RNF213, RNMT, RPS6KA3, RSF1, RSRC2, RSRP1, SAMHD1, SENP6, SF1, SF3B1, SFPQ, SLA, SLC38A2, SMC5, SMCHD1, SMG1, SNRNP200, SPG7, SRRM2, SRSF11, SRSF4, SRSF6, SRSF7, STIM2, STK10, STK4, SYNE1, SYNE2, SYTL3, TACC1, TAOK3, TBL1XR1, TCF25, TCP1, TFRC, TGFB1, TGFBR2, THOC2, TIAL1, TIPARP, TMC6, TMF1, TPR, TRA2B, TRABD, TRAF5, TRAPPC10, TRIM22, TRIM38, TRIP12, TRPS1, TSPAN14, TSPYL2, TTC19, TTN, TUBA1A, TUT7, UPF2, USP16, USP47, USP8, UTRN, WAC, XAF1, YME1L1, ZAP70, ZBTB7A, ZEB2, ZFAND5, ZFP36L1, ZMYM2, ZNF644
Column: jci-133-169653-s102.xlsx-Table_S7-Unnamed_30
Caption: Supplemental tables 1-8

Genes (186): ADAMTS2, ADM, AEBP1, ANGPTL4, ANXA2, APOD, ARF4, ARLN, B2M, BASP1, BEX3, BNIP3, BST2, C12orf75, C1R, C1S, C3, CA12, CCDC80, CCL2, CCL20, CCN2, CCN5, CD82, CD99, CFH, CKAP4, CLEC2B, CLMP, COL10A1, COL11A1, COL1A1, COL3A1, COL5A1, COL5A2, COL6A1, COL6A2, COL6A3, COL7A1, COXFA4L3, CRABP2, CST3, CTHRC1, CTSB, CTSK, CTSL, CXCL1, CXCL12, CXCL2, CXCL3, CXCL5, CXCL6, CXCL8, CYP1B1, DCN, DDIT4, DIO2, DPT, DUSP1, EFEMP1, EMP1, EMP3, ENO1, EPSTI1, FAP, FBLN1, FBLN2, FBN1, FGF7, FKBP11, FSTL1, FTH1, FTL, G0S2, GAPDH, GAS1, GBP1, GJA1, GPNMB, GREM1, GSTO1, HAS2, HILPDA, HLA-A, HLA-B, IER3, IFI27, IFI6, IFITM1, IGFBP6, IL24, IL32, IL6, IL7R, INHBA, ISLR, ITGA5, KDELR2, LDHA, LGALS1, LOX, LOXL1, LUM, LXN, LY6E, MFAP2, MFAP5, MIF, MME, MMP1, MMP14, MMP2, MMP9, MT2A, MYDGF, NAMPT, NBL1, NDRG1, NFKBIA, NINJ1, NNMT, NT5E, P4HA2, P4HB, PDGFRA, PDGFRL, PDLIM4, PDPN, PGK1, PKM, PLAU, PLAUR, PLIN2, PLOD2, PLTP, POSTN, PPIB, PPIC, PSMB9, PSME2, PTGDS, RARRES1, RARRES2, RCN1, RCN3, RHOBTB3, S100A10, S100A11, S100A13, S100A16, S100A6, SAA1, SAT1, SEC61G, SELENOM, SERPINE1, SERPINF1, SERPING1, SFRP2, SFRP4, SH3BGRL3, SLC16A3, SOD2, SPON2, STAT1, STC1, STEAP1, STEAP2, THBS2, TIMP1, TIMP2, TMEM158, TMEM176A, TMEM176B, TMEM45A, TMSB10, TMSB4X, TNFAIP6, TNFSF10, TPI1, TSHZ2, TWIST2, TYMP, VCAN, VKORC1, WNT5A
Column: jci-133-169653-s102.xlsx-Table_S8-Table_S8_-_List_of_signature_genes_of_CAF_clusters_related_to_Figure_7
Caption: Supplemental tables 1-8

Genes (185): ABL2, ADAMTS6, ADD3, AKR1B1, ALPL, ANGPTL2, ANKRD28, ANPEP, AP2S1, AP3S1, ARL4C, ATP6V0E1, B4GALT1, BCAT1, BDKRB2, BICC1, BNC2, CALU, CAPG, CCDC71L, CCN1, CCN4, CD44, CD63, CDCP1, CDH11, CEBPB, CERCAM, CHIC2, CKS2, COL12A1, COL1A2, COL8A1, COLEC12, COPZ2, COTL1, CSTB, CYB5A, DAB2, DAD1, DLL1, DPYSL3, DRAM1, DSEL, DUSP5, ECM1, EFEMP2, EMILIN1, ERRFI1, EVA1A, F3, FAM114A1, FAM162A, FAM20A, FAM3C, FGFR1, FKBP10, FMO1, FRMD6, FXYD5, GFPT2, GLRX, GLUL, GOLM1, GPX8, HEXB, HGF, HLA-C, HMGA1, HSBP1, HSP90B1, HSPG2, HTRA3, ICAM1, IFI44L, IFITM3, IL1R1, IRF1, ISG15, KLF6, LAPTM4A, LGALS3, LGALS3BP, LMAN1, LMCD1, LOXL2, LSP1, MARCKS, MDK, MEDAG, METRNL, MGST1, MRC2, MT1E, MX1, MXRA5, MXRA8, NFKBIZ, NICOL1, NOP10, NPC2, NTM, NUCB2, OAZ1, OLFML3, OST4, OSTC, P4HA1, PCOLCE, PDE4DIP, PDIA4, PDIA6, PDLIM2, PFDN4, PFN1, PGAM1, PLIN3, PLSCR1, PLXDC2, PMP22, POU2F2, PPFIBP1, PRDX4, PRDX5, PRDX6, PTGES, PTK7, PTP4A2, RAI14, RCAN1, REXO2, RGS10, RGS2, RND3, RPL22L1, RPL28, RPL31, RPL36, RPS17, RPS26, RUNX2, SAA2, SCG5, SEC61B, SERF2, SERP1, SH3BP5, SLC25A37, SLC39A14, SMYD3, SPHK1, SPON1, SRPX, SRPX2, SSR2, SSR3, STK17A, SUB1, SULF1, SURF4, TCEAL9, TDO2, TGIF1, THBS1, TM4SF1, TMBIM4, TMED3, TMED9, TMEM258, TNFAIP3, TNFRSF12A, TREM1, TSPAN4, TSPO, TUBB, TXN, UAP1, UBE2L6, UGDH, UPP1, VEGFA, VGLL3, WIPI1, WNT2, WTAP
Column: jci-133-169653-s102.xlsx-Table_S8-Unnamed_3
Caption: Supplemental tables 1-8

Genes (183): A2M, ABCC9, ACTA2, ACTN4, ADAMTS1, ADAMTS9, ADAP2, ADCY3, ADGRF5, ADIRF, ANGPT2, ANO1, APOE, APOLD1, ARHGAP10, ARHGAP29, ARHGDIB, ARHGEF17, ARHGEF7, ARPC5, BCAM, C11orf96, C1QTNF1, CALD1, CAMK2N1, CAV1, CAV2, CCDC102B, CDH6, CHCHD10, CLMN, COBLL1, COL18A1, COL4A1, COL4A2, COX4I2, COXFA4L2, CPM, CRIP2, CRISPLD2, CSPG4, CSRP1, CSRP2, DGKH, DKK3, DSTN, EDNRA, EDNRB, EFHD1, EGFLAM, ENPEP, EPAS1, EPS8, ESAM, FAM107B, FARP1, FAT1, FBXO32, FILIP1, FILIP1L, FKBP5, FLNA, FOXC2, FRZB, GJA4, GJC1, GNAS, GPRC5C, GUCY1A2, HES4, HIGD1B, ID1, ID3, ID4, IGFBP7, INPP4B, IRAG1, ISYNA1, ITGA1, ITGA7, JADE1, JAG1, KCNE4, KCNJ8, KIAA0040, KLF2, KLF9, KLHL23, KRT18, LAMA4, LAMA5, LBH, LGI4, LHFPL6, LMOD1, LPP, LZTS1, MAP1B, MAP3K20, MCAM, MEF2C, MFGE8, MPRIP, MSRB3, MT-ATP6, MT-CO1, MT-CO3, MT-CYB, MT-ND1, MT-ND3, MTHFD2, MYH11, MYL9, MYLK, MYO1B, NDRG2, NEURL1B, NFASC, NIBAN1, NOTCH3, NR2F2, NTRK2, NUDT4, OAZ2, OLFML2A, PARM1, PAWR, PDE5A, PDGFA, PDGFRB, PDK4, PEAK1, PGF, PLCE1, PLN, PLXDC1, PMEPA1, PPP1R12A, PPP1R12B, PPP1R14A, PRKG1, PRXL2A, PTK2, PTP4A3, RASD1, RCAN2, RGS5, RHOB, RNF152, ROCK1, SELENOW, SEPTIN4, SEPTIN7, SLC12A2, SLC38A11, SLC7A2, SLCO3A1, SLIT3, SOD3, SORBS2, SORT1, SPARCL1, SPECC1, SSTR2, STEAP4, STOM, SYNE2, TACC1, TAGLN, TBC1D1, TBX2, TINAGL1, TLN1, TNS1, TNS2, TPM1, TPM2, TSC22D1, UACA, UBA2, UTRN, WFDC1, ZFHX3
Column: jci-133-169653-s102.xlsx-Table_S8-Unnamed_5
Caption: Supplemental tables 1-8

Genes (180): ADGRA2, ADISSP, AKAP13, ANGPT1, ANKRD29, ANXA6, APBB2, ARGLU1, ARHGAP1, ARHGAP26, ARHGAP42, ARHGAP6, ARHGEF12, ARID1B, ATP1A2, ATP1B2, ATP2B4, B3GNT2, BCL6, BPTF, BTG1, BTG2, C5orf24, CACNA1C, CACNA1H, CADM1, CCDC3, CCND2, CD9, CDK6, COL14A1, COL5A3, CRIM1, CRIP1, CRTC3, CRYAB, DAAM2, DDX24, DDX3X, DDX5, DEK, DEPP1, DLC1, DLX5, DMD, DST, EBF1, EBF2, ECE1, EHD2, EIF3K, ENTPD1, EPN2, FABP5, FAM13C, FAM162B, FAM241A, FOSB, FOXS1, FRMD3, FRMD4A, FXYD1, FXYD6, GADD45B, GATAD1, GMFG, GOLGB1, GPR4, GPX3, GRK5, GUCY1A1, GUCY1B1, HEY2, HEYL, HIP1, HMGB1, HSPA1A, IER5L, ITGB1, JAK1, JUN, JUND, KANK2, KCNAB1, KTN1, LGALSL, LINGO1, LUC7L3, MAF, MAGED2, MAML2, MAP3K7CL, MAP4, MAPRE2, MEF2D, MGLL, MGST3, MOCS1, MRTFB, MT-ATP8, MT-CO2, MT-ND4, MT-ND4L, MT-ND5, MTUS1, MXI1, MYH9, MYL6, MYLIP, NBEAL1, NCK2, NES, NET1, NEXN, NRARP, OSBPL1A, PACSIN2, PALLD, PDE3A, PDLIM1, PDLIM5, PHLDA1, PLAC9, PLEKHG2, PLEKHH3, PLS3, PLXND1, PNISR, PPM1L, PPP1R10, PTEN, PTMS, PTPRK, RABGAP1, RAP2A, RASAL2, RBPMS, RCSD1, RERG, REV3L, RGS16, ROCK2, S1PR3, SEMA5A, SERPINI1, SH3BGRL, SHPRH, SLC25A5, SLC38A2, SLC8A1, SMARCD3, SMOC2, SON, SORBS3, SPTBN1, SRRM2, SYNPO2, SYTL2, TCF4, TGFB1I1, TIPARP, TJP1, TLE1, TMEM204, TMEM47, TOB1, TPPP3, TSPAN8, TTLL7, TUBA1A, TXNIP, VASP, VCL, YPEL2, ZBTB16, ZBTB20, ZEB2, ZFAND5, ZNF703, ZNF704
Column: jci-133-169653-s102.xlsx-Table_S8-Unnamed_7
Caption: Supplemental tables 1-8

Paper: PMC10231997 (part 4 of 4)
